Paper: PMC3026383
Gene lists read by software from the paper's tables and supplementary files (Rummagene). Names were converted to human gene symbols, whatever the organism studied; row order is not kept.

Column: 1471-2105-11-S6-S9.nxml--Unnamed_0
Caption: RhoA signalling, caveolae-mediated endocytosis signalling, clathrin-mediated endocytosis signalling, IL-10 signalling and interferon signalling (Table **3**)  Differentially altered proteins represented in top ten immunological pathways when comparing cp to ncp BVDV infectionSymbolHMOX1ALBHPSOD2TFAPOHAPOA1AHSGSERPINA1A2MFGGF2ACTR3ARPC2EZRLYNTLN1FYBFGRMYH10MYL6DIAPH3CD14IQGAP1HLA-DRB1TAP1TAPBPHLA-DQB1SPNPTPRCKTN1ITGA2BFLNAITGB3ITGA6SH3GLB1ARG2MX1
Genes (38): FGR DIAPH3 AHSG HP ALB FYB1 TAPBP A2M APOH FGG MYL6 SOD2 ARG2 SPN F2 KTN1 ITGA6 HLA-DRB1 FLNA MX1 APOA1 IQGAP1 TAP1 ITGA2B HLA-DQB1 HMOX1 EZR LYN MYH10 TLN1 TF ARPC2 ITGB3 SH3GLB1 CD14 ACTR3 SERPINA1 PTPRC
